Paper: PMC10573642
Gene lists read by software from the paper's tables and supplementary files (Rummagene). Names were converted to human gene symbols, whatever the organism studied; row order is not kept.

Column: ijms-24-14972.nxml--ID
Caption: and ingestion was confirmed. Approximately 10 mL of water was administered using a syringe. **Table 2**  The composition and administration details of each experimental groupVehicleCelecoxibIRMRCR-1
Genes (6): BAG6, C6orf47, CLIC1, GPANK1, MSH5, PRB3
